Source: Rummagene, which extracts columns of genes from supplementary tables. Genes are given as human symbols even where the study used another organism, and not in the table's order.

Genes (13): AQP10, AQP9, AQP7, AQP1, MIP, AQP12A, AQP8, AQP4, AQP2, AQP11, AQP3, AQP6, AQP5
Column: biomedicines-11-00770.nxml--Gene
Caption: the parietal cortex versus hippocampus (Table 3) and in the temporal cortex versus hippocampus (**Table 4**)  Ratios of quantified AQP transcript levels in the temporal cortex as compared to the hippocampal formation differ with age. The average expression (AveExpr) levels were determined by averaging the RNAseq levels for all probes used for a given gene. t-values represent the test statistic associated with the comparison of means using two-sample t-tests, with positive values indicating a larger average RNAseq in the cortical region as compared to the hippocampus. P values were adjusted (Adj P) for multiple tests using the Bonferroni correction, with significant differences indicated by values p < 0.05AQP11AQP3AQP10AQP9AQP4AQP0AQP2AQP7AQP8AQP1AQP5AQP12AQP6Gene

Paper: PMC10045580
